Paper: PMC3364462
Gene lists read by software from the paper's tables and supplementary files (Rummagene). Names were converted to human gene symbols, whatever the organism studied; row order is not kept.

Column: 21275_Pelicci_DataSheet1.XLSX-Riva_et_al_Suppl_Table_1-Supplementary_Table_1_Catalogue_of_all_genes_targeted_by_molecular_genetic_abnormalities_in_adult_AML_and_found_by_NGS_technologies
Caption: in genes of the spliceosome complex and those found so far in AML (Table **S1**)  Catalog of all the genes with molecular genetic abnormalities in adult AML as detected by NGS technologies. The 290 genes listed in this table were found in one or more tumor samples. This table includes also the nine genes whose mutations were relapse-specific and absent in the additional 200 primary AMLs considered for testing recurrently mutated genes (Ding et al., 2012)  Click here for additional data file
Genes (234): ABCB11, ABCD2, ACSS3, ACTA2, ACVR2B, ADAM33, ADGRA1, ADGRB1, AFDN, AKAP13, ANK3, ANKRD13A, ANKRD26, AP1G2, APOC2, ARC, ARFGEF3, ARHGEF2, ASIC1, ATG16L1, ATP2A2, BCL11B, BCLAF1, BCOR, BOC, BRINP3, BRPF1, BRWD3, CALHM3, CASQ1, CCDC174, CCND3, CDC42, CDH12, CDH18, CDH24, CEBPA, CELSR1, CENPU, CEP170, CHRNA4, CILP2, CNTLN, CNTN5, COL12A1, COL19A1, COL27A1, COL7A1, CP, CPLX4, CTCF, CUBN, CUL3, CYB5D2, DAAM2, DAGLA, DAGLB, DAXX, DAZAP2, DCAF8L1, DCHS1, DCLK1, DCSTAMP, DDHD1, DDR2, DDX1, DDX41, DEGS2, DIS3, DNAH9, DNM2, DNMT3A, DOK2, DRD2, DSCAM, DSP, EED, ELFN2, ELOA2, EVPL, EXOC4, EZR, FBN2, FBXO27, FBXO3, FFAR1, FLT3, FOXP1, FREM2, FZD1, GABRR1, GATA2, GATAD2B, GBP4, GDF5, GLI1, GNAI2, GPR158, HDX, HJURP, HTR3C, IDH1, IDH2, IFIH1, IMPG2, ITGAX, KANSL1, KCNQ2, KCNT1, KCNT2, KHK, KIAA1217, KIF2C, KLHL29, KMT2A, KRAS, KRT1, LAMA5, LGTN, LOXL1, LPL, LRRC37A3, LRRC37B, LRRN2, LTA4H, LYN, MED14, MIS12, MRPL14, MSR1, MUC4, MUC5B, MYBL2, MYEOV, MYO18B, MYO1F, MYOC, NAV1, NCOA7, NCR1, NDST3, NF1, NGLY1, NLRP4, NLRP8, NMNAT2, NOTCH4, NPM1, NRAS, NRXN2, NSD1, NUMA1, OR1J2, P2RY2, PBRM1, PCDHA13, PCDHA8, PCDHB10, PCDHGC4, PCMTD2, PDLIM7, PDXDC1, PHF6, PIF1, PLEKHH1, PML, PRICKLE3, PRR13, PSG7, PTPRT, RANBP2, RARA, RBMX, RET, RIPK4, RP1, RP1L1, RPE65, RRP8, RSPH10B2, RUNX1, SCUBE3, SDK2, SEMA7A, SEMG2, SHANK1, SHKBP1, SKOR1, SLC15A1, SLC24A3, SLC25A12, SLC25A20, SLC30A6, SLC4A11, SMC3, SOHLH1, SORCS3, SPATA16, SRSF11, SSC4D, SSRP1, STK4, STOX2, STT3B, SUZ12, SV2A, TCOF1, TEK, TLCD4, TLE4, TMEM132C, TMEM151B, TNFAIP2, TNR, TP53I11, TP73, TPTE2, TSPYL5, TTC39A, TTLL10, TTN, VIL1, VPS13B, WAC, WDR11, WT1, XPO7, YY2, ZFHX4, ZNF260, ZNF276, ZNF676, ZNF677, ZNF687

Column: fonc-02-00040.nxml--Gene_symbol
Caption: recurring mutations according to sequencing technology and mutation type (cataloged in Tables 1 and **2**)  Catalog of genes targeted by recurrent molecular genetic abnormalities in adult AMLs as detected by NGS technologiesDNMT3AFLT3IDH1IDH2MLLNPM1NRASRUNX1TTNWT1
Genes (10): DNMT3A, FLT3, IDH1, IDH2, KMT2A, NPM1, NRAS, RUNX1, TTN, WT1
